Gene lists read by software from the paper's tables and supplementary files (Rummagene). Names were converted to human gene symbols, whatever the organism studied; row order is not kept.

Genes (5): C3, C4A, C5, C6, C7
Column: v1.xml-Table_2-Unnamed_0

Paper: PMC4808577
